Paper: PMC12853446
Gene lists read by software from the paper's tables and supplementary files (Rummagene). Names were converted to human gene symbols, whatever the organism studied; row order is not kept.

Column: rmdopen-12-1-s005.docx-0-Gene_symbol; rmdopen-12-1-s006.docx-0-Symbol
Genes (30): TMF1 HDAC4 NDUFA12 KAT2B DPM2 STAT4 SORL1 PSMB1 PREX1 DENND3 KRAS MYD88 EMP3 CCL5 DICER1 FBXW2 MAN2A1 EIF3A E2F4 TGFBR2 SLAMF1 LMTK2 RAF1 RPS20 RPL5 S100A4 SMAD4 TCOF1 ZSWIM6 ADAM19
